Paper: PMC11748807
Gene lists read by software from the paper's tables and supplementary files (Rummagene). Names were converted to human gene symbols, whatever the organism studied; row order is not kept.

Column: 13052_2025_1858_MOESM1_ESM.docx-0-ACTA1
Genes (20): ERBB3, PEX1, UBA1, TSC1, FGF9, PAFAH1B1, PFKM, PAX3, ZC4H2, TSC2, ERCC5, TREX1, TPM3, EMG1, PEX2, KCNH6, TRPV4, ERCC2, PEX12, ERCC1

Column: 13052_2025_1858_MOESM1_ESM.docx-0-ANTXR2
Genes (19): PEX5, FKTN, PEX7, ZBTB42, VPS33B, PEX26, FGD1, FGFR1, WNT7A, VIPAS39, FBN2, FBN1, PIEZO2, PEX6, PMP22, PEX3, ESCO2, ZIC3, UPK3A

Column: 13052_2025_1858_MOESM1_ESM.docx-0-CANT1
Genes (17): ADAMTSL2, PLOD1, ADCY6, PRX, FKRP, PMM2, AKT1, FGFR2, FKBP10, PLOD2, FHL1, AP1S2, ADSL, GLE1, FGFR3, FLNA, ADGRG6

Column: 13052_2025_1858_MOESM1_ESM.docx-0-CHRNB1
Genes (20): ARX, POMT2, B3GAT3, ASXL1, PRG4, GLI3, RAPSN, GBA1, ATRX, BIN1, GDF5, POR, PTDSS1, CASK, POMGNT1, GJA1, HOXD13, FLNB, FLVCR2, POMT1

Column: 13052_2025_1858_MOESM1_ESM.docx-0-CNTNAP1
Genes (15): CHRNA1, CD96, RBM10, RAB18, WASHC5, RAB3GAP1, HOXA13, GLRA1, RAB3GAP2, GLRB, CHRND, GPC3, RNASEH2C, HSPG2, CHAT

Column: 13052_2025_1858_MOESM1_ESM.docx-0-COL6A2
Genes (20): INSR, KCNA1, ANTXR2, BPNT2, RYR1, RNASEH2B, SHOX, RELN, CHRNE, CNTN1, ERCC6, KAT6B, CHRNG, KIF7, MASP1, RET, RNASEH2A, IRF6, RIPK4, CHST14

Column: 13052_2025_1858_MOESM1_ESM.docx-0-DHCR7
Genes (16): SETBP1, COL6A1, COL6A3, PAFAH1B1, LMBR1, LMX1B, COL2A1, COL1A1, SELENON, COL1A2, MUSK, SCARF2, SOX9, LARGE1, SAMHD1, MED12

Column: 13052_2025_1858_MOESM1_ESM.docx-0-ECEL1
Genes (18): DNM2, CRLF1, DCX, TNNT3, SLC26A2, NSD1, COLEC11, COL7A1, SLCO5A1, MPZ, MNX1, MMP2, SLC9A6, SMARCAD1, MTM1, SULF1, MYBPC1, COLEC10

Column: 13052_2025_1858_MOESM1_ESM.docx-0-ERCC6
Genes (20): EIF2S3, DYM, NF1, UBA1, OFD1, NOG, TPM2, MYH8, PEX14, DRG2, DOK7, SLC26A2, EBP, TARP, TNNI2, SYNE1, NEB, TBX5, MYH3, TBX22
